Source: Rummagene, which extracts columns of genes from supplementary tables. Genes are given as human symbols even where the study used another organism, and not in the table's order.

Genes (6): FLT1, FLT4, PPIA, TLR4, VEGFA, VEGFC
Column: fcimb-12-824575.nxml--Gene
Caption: primers of IL-1β, TNF-α, TLR4, VEGFA, VEGFC, VEGFR1, VEGF3, and PPIA are listed in **Table 1**  The sequence of human and mouse primers in qRT-PCRHumanPPIATLR4IL-1βTNF-αVEGFAVEGFCVEGFR1VEGFR3Mouse

Paper: PMC9132252
